Paper: PMC3516488
Source: Rummagene, which extracts columns of genes from supplementary tables. Genes are given as human symbols even where the study used another organism, and not in the table's order.

Column: supp_2.12.1665_TableS2.xls-Table_S2-genes
Caption: Supporting Information
Genes (600): AASS, ABCC12, ACER2, ACOT11, ACSM4, ACVRL1, ADAM7, ADAMTS2, ADARB1, ADARB2, ADIPOR2, AFG1L, AGAP1, AGBL2, AGBL4, AGMO, AGR3, AKR1C2, ANKRD33, ANKRD44, ANKS1B, ANO5, ANOS1, ANTXR2, ANXA2R, AOPEP, AP4S1, APLP2, APOO, ARHGAP12, ARHGAP15, ARHGAP20, ARHGAP31, ARHGAP6, ARHGEF15, ARID1B, ARMCX5-GPRASP2, ARSB, ASCC3, ASH1L, ASMT, ASPH, ASTN2, ATP2C2, ATP6V0E1, ATXN2, AUTS2, AWAT1, B4GALNT3, BCAP29, BCAS3, BHMT2, BICC1, BIN1, BMPER, BMPR1B, BNC2, BRINP3, BRME1, BTRC, CA5A, CACNA1B, CACNA2D4, CALCRL, CALN1, CAND2, CAP2, CAPN12, CASP10, CASP3, CBFA2T2, CBL, CCDC102B, CCDC141, CCDC150, CCDC73, CCN4, CCNY, CCSER1, CD40, CDC25C, CDH13, CDH18, CDH4, CDH6, CDK13, CDKN3, CDRT15L2, CDYL, CECR2, CEP112, CEP72, CEP85L, CERS3, CFHR5, CHCHD3, CHL1, CHODL, CHRNB3, CHSY3, CIB2, CLCA4, CLEC4C, CNTLN, CNTN4, CNTN5, CNTNAP2, CNTNAP5, COL23A1, COL2A1, COMMD1, COPZ1, CPA6, CPED1, CPNE4, CRISPLD1, CRPPA, CRTAC1, CRYL1, CRYZ, CSGALNACT1, CSMD1, CSMD3, CSTPP1, CTNNA2, CTNNA3, CTNND2, CXorf66, CYB5B, CYP4F22, CYTH1, DAB1, DAGLA, DAPP1, DCDC2, DDX10, DDX27, DDX53, DHCR24, DHRSX, DIAPH2, DIPK2B, DLC1, DLG2, DLGAP4, DMD, DNAH14, DNAJC15, DNER, DPF3, DPP10, DPP6, DPYD, DRC11, DYDC1, DYNC2H1, DZIP1L, EAPP, EDA, EDARADD, EFCAB5, EFCC1, EHD4, EHHADH, EIF4G3, ELFN1, EML4, ENOX1, ENPP6, ENTPD5, EPB41L2, ERBB4, ERC1, ERC2, ESR2, ESRRB, EVC, EXOC4, EXOC6B, EYS, FAM135B, FAM89A, FAM9B, FAT4, FBRSL1, FBXL17, FBXL7, FGA, FGF1, FGF14, FGGY, FGL1, FHIP1A, FHIT, FOCAD, FOXN3, FRG1, FSHR, FSTL5, FUT2, GALNT14, GALNT9, GBA3, GLIS3, GLRA3, GMDS, GMPR, GNA12, GNAL, GNAQ, GNG7, GOLM2, GPC5, GPC6, GPHN, GPM6B, GPR157, GRID2, GRIK2, GRIN2D, GRM7, GRM8, GRXCR1, GSDMC, HAGH, HAUS8, HDAC9, HECW1, HLCS, HS6ST2, HSD17B12, IFNA1, IFT54, IGSF21, IL16, IL1RAPL1, IL1RAPL2, IL9R, IMMP2L, INTS13, IP6K3, IPMK, JPH1, JPH3, KCNH8, KCNIP4, KCNK1, KDM4C, KDM6B, KDR, KIAA1217, KIF21A, KIF26B, KIF27, KIF6, KIRREL3, KLF12, KLHDC4, KLHL32, KLHL35, KLHL4, KNG1, KYNU, LARGE1, LATS2, LCLAT1, LDB2, LEP, LEPR, LGALS9, LIN54, LIPC, LIPI, LPP, LRMDA, LRPPRC, LRRC30, LRRC69, LRRC8E, LRRFIP2, LRRTM4, LSG1, LUZP2, M1AP, MACF1, MACROD2, MAPRE2, MARCHF3, MARCHF4, MAST4, MBOAT1, MCC, MCPH1, MDM4, MDN1, MED27, MGAT4C, MICAL3, MICU2, MID1, MIGA2, MIMS1, MINPP1, MMRN1, MMUT, MOXD1, MPP7, MRPL1, MRPL15, MSH2, MSMB, MTHFD1, MTMR3, MTMR8, MTUS1, MTUS2, MYC, MYH4, MYO10, MYO7B, MYOC, MYOT, NAALAD2, NAALADL2, NARF, NBEA, NCKAP5, NDRG3, NDST1, NDST3, NDUFS4, NEBL, NELL1, NELL2, NF1, NFE2L2, NFE2L3, NFIA, NFIB, NIPAL2, NLGN4X, NRG1, NRG3, NRIP1, NRXN1, NRXN3, NSD3, NTM, NUP210, NXPH1, OLFM3, OPCML, OR10J5, OR11H4, OR2V2, OR51A2, OR51B5, OR6K2, OR8B2, OR8U8, OVCH2, PACS2, PANK2, PANX1, PCDH15, PCDH9, PDE11A, PDE9A, PDGFD, PDS5A, PFKFB3, PGAM5, PHLDA3, PHOSPHO2-KLHL23, PIBF1, PLB1, PLCB1, PLD5, PLOD1, PLXNA4, PNLIPRP3, PNPLA7, POT1, PPFIBP2, PPM1B, PPP1R12A, PPP1R9A, PPP2R1B, PPP2R2B, PPP4R2, PPP4R3A, PPP6R2, PPP6R3, PRDX1, PRIM2, PRIMA1, PRKCA, PRKCI, PRKG1, PRKN, PRR21, PRRC1, PRSS2, PSD3, PSMB1, PTCHD1, PTGER3, PTGIS, PTP4A3, PTPN9, PTPRD, PTPRG, PTPRM, PTPRN2, PTPRT, PUS1, QTMAN, RAB21, RAB2A, RABEPK, RADIL, RAET1L, RANBP3L, RAP1B, RAP1GAP2, RASA3, RASAL2, RASGRP4, RASSF6, RASSF9, RBFOX1, RBL1, RBMS2, REEP5, REPS2, RERE, RGS17, RGS18, RGS6, RGS7, RGSL1, RIC3, RINL, RNASET2, RNF157, RNF4, RNGTT, RNLS, ROBO1, ROBO2, RPS9, RSPH6A, RTN4RL1, RUBCN, SAE1, SBF2, SDK1, SEC16B, SEMA3E, SEPTIN7, SEPTIN9, SESTD1, SFSWAP, SGCZ, SHANK2, SHISA9, SHROOM3, SKAP1, SKAP2, SLAMF9, SLC19A3, SLC1A1, SLC22A23, SLC22A9, SLC23A2, SLC24A2, SLC25A21, SLC27A6, SLC2A9, SLC44A5, SLC5A4, SLC7A13, SLC8A1, SLCO1B1, SLIT2, SMCO4, SMYD3, SNPH, SNTG1, SNX16, SORCS1, SORCS3, SPAG1, SPAG16, SPATA45, SPIDR, SPOCK3, SPSB4, SPTLC1, SPTLC3, SRGAP1, SSBP2, ST3GAL4, STAMBPL1, STPG2, STX6, STX8, SUGCT, SULF2, SYAP1, SYK, SZRD1, TARM1, TBC1D22A, TBC1D31, TBC1D5, TCTN3, TEKT1, TENM2, TEX101, TEX35, TGFBR3, THADA, THSD7A, THSD7B, TIAM2, TIMP2, TIPE3, TM4SF5, TMC1, TMEFF2, TMEM108, TMEM132C, TMEM158, TMEM181, TMEM255B, TMEM40, TMPRSS9, TNRC6B, TRAP1, TRHR, TRIB3, TRIML2, TRIP12, TRIP4, TRMT9B, TRPM3, TRPS1, TSHZ2, TTC28, TUBA3C, TUSC3, TXLNB, TYR, U2SURP, UBE4B, UEVLD, UPB1, USP33, UTRN, VAV2, VAV3, VDR, VN1R1, VPS11, VPS13B, VPS45, VPS53, VWC2, VWDE, WASF2, WDR25, WDR41, WDR59, WHRN, WWOX, WWTR1, XAGE5, XIAP, XIRP2, XKR6, YWHAE, ZBTB18, ZBTB20, ZCCHC7, ZDHHC8, ZFAND3, ZFP37, ZNF283, ZNF324B, ZNF419, ZNF429, ZNF438, ZNF486, ZNF517, ZNF586, ZNF589, ZNF844, ZNF883, ZNF99

Column: 1665.nxml--Genes
Genes (40): ADAM7, APLP2, ARHGAP31, ATP2C2, CDH18, CECR2, CTNNA2, CTNND2, DAGLA, FGA, FHIT, IL16, KIRREL3, KLHDC4, LRRFIP2, MCC, MTHFD1, NDST1, NF1, NFIB, NXPH1, PPM1B, PRDX1, PRKCI, PRKN, PTPN9, RAP1B, RUBCN, SHROOM3, SLC23A2, SLC24A2, SLIT2, SORCS3, TIMP2, TRAP1, UPB1, VPS11, WASF2, WWTR1, ZBTB20
